Paper: PMC9990141
Source: Rummagene, which extracts columns of genes from supplementary tables. Genes are given as human symbols even where the study used another organism, and not in the table's order.

Column: NIHMS1874593-supplement-Sup__Table_2.xlsm-EIF4A3-suppressed_splice_sites-Unnamed_4
Genes (395): NLE1, EZH2, KIF20B, EPDR1, DPCD, NTMT1, PLS3, CFDP1, RPS6KA3, FLAD1, CTPS1, POLE, SUGP2, FAM133B, VMA22, WNK1, TMPO, WRAP53, XPA, VTI1A, ARPC3, CHD1L, CIAO1, TMCO1, ACTR3B, KIF20A, PRPF19, UQCRH, PRPF8, GORASP2, ARPC1A, GID8, BECN1, BAG2, METAP2, POLG, FKBP7, CCNG1, ZC3H15, VAV2, NFKBIB, RECQL4, PNP, QDPR, DDB2, HERC4, RIPOR1, MED17, RAB18, EIF3B, RHOT1, YLPM1, BPNT2, PPP1CB, PSMD12, SENP1, BLTP2, PPP1R2, TTL, PHKG2, AP2B1, ZNF598, ZWINT, OSMR, KIF18B, XPO6, ATXN3, SNRPD1, ARMC6, RIMKLB, NCAPH, GLCCI1, ATP5F1A, CNOT8, MAPK9, CAPN15, AFG2B, ANKLE2, CCDC138, SGO1, EIF4G2, GNL3, NT5C2, EIF4G3, SRSF2, MATR3, BZW2, REEP4, TRAF3, SNRNP40, SLC39A9, MDM2, C5orf22, DNAJB6, RHOBTB3, NCS1, PPP1R37, KPNA1, SGK1, MRPS30, MIDN, SOD2, RPL5, LSM14A, USP10, SEC23IP, NUP160, FANCI, RAD50, INTS13, LRPPRC, EMG1, PRKDC, EIF4B, SH2B1, SUPV3L1, UBE2R2, PRKAA2, AKT2, JAK1, CCAR1, GALK2, DDX18, LUC7L3, PIKFYVE, ENSA, NLN, IP6K2, THOC2, EFTUD2, ADNP, DHX15, RBM48, WDR26, SRD5A1, SMARCA5, METTL13, ATL2, UCHL5, AGPS, MED15, HNRNPLL, EGLN2, EGFL7, CSTF3, ANKRD13C, ZDHHC11, GBA2, RRN3, TSR1, PRDX3, DBNDD2, RPRD1A, TNPO2, SAP30L, YES1, ECE1, ZC3H8, TTC9C, GABRE, SENP3, TRA2B, HSPD1, SFPQ, UBXN6, EIF4A2, NCAPG2, COMMD2, UTP18, BUB1B, AARSD1, POGZ, AFG3L2, IPO5, PPIA, KIF11, U2SURP, RNF181, SLC41A3, HNRNPH1, USO1, MTHFS, SUPT7L, SRP54, IGF2R, ADAM9, ITGAE, ERLIN2, FUS, NDUFAF7, ZNF740, IMMP1L, MELK, HNRNPR, MBNL1, ZNF317, UBE2V1, ADAM10, PPP2CB, ATP5F1B, SLC38A2, RBBP8, SEC23A, SEPHS1, E2F6, WDR90, GTF2H1, EME1, EIF3A, TMA16, PIR, NOM1, USP19, RHOA, CASP8, PCM1, NIF3L1, DONSON, ESYT2, ASXL1, PPP6R3, BRD7, TCERG1, RABL3, SPRYD3, LPCAT4, PAK2, RRP15, INTS7, SMARCC1, GGCT, UBE3A, NEK4, PRKD3, NRAS, ATP5PB, NUP98, ATP2B1, ERCC3, ZC3H14, WBP2, ING4, MCMBP, RPAP3, THUMPD3, HERPUD2, TNFRSF10A, ERP44, CD46, CNOT1, EWSR1, SLC38A1, ING3, IFRD1, PAIP1, CDK5RAP2, GLUL, SNX5, MPV17, BAZ2A, PFKM, SF1, TNPO1, MRPL3, RUMY3, CTNNBL1, GOLGA3, TOMM20, METTL2B, PARP2, FOXJ3, C22orf39, CS, WDR74, NIFK, NCOR2, UBTF, VTI1B, CTTN, ELP2, MRRF, ATRX, NAP1L1, ZC3H7A, NAA25, TENT4A, PRORP, HNRNPDL, NSA2, HNRNPH3, BTBD1, CMAS, PDCD6IP, STT3B, PIK3R4, SMC4, CEP55, ZNF148, PVR, TCF3, RAB6A, SMN1, KHDC4, LYPLA1, SAFB, DUSP1, MFHAS1, EMC1, EIF3M, PRKAR1A, HM13, BRPF1, FAM204A, GART, PLEKHG4, UMPS, MKRN1, ARGLU1, PRCP, TPP2, CDC20, PDCD4, NARS1, MTIF2, FAM13B, MAP2K7, SMG5, FERMT1, SAP30BP, MCM4, CCT6A, EXO1, WDR46, THYN1, BTBD3, SMC5, LAMA5, OCIAD1, ARHGAP11B, CKAP5, GNS, HEATR1, ACTR1B, GIGYF1, MFSD12, PARD3, FBXO11, RNF214, TRIO, USP33, PAFAH1B1, PYGL, IQCJ-SCHIP1, SERBP1, HIPK1, PMPCB, CUL4A, TAF4, DDX56, RPL10A, RBM18, ASAP1, ZFAND2A, LIN7C, PPIL4, TOMM34, SAP18, TEX10, TRIM28, FANCG, GLYR1, GRSF1, ADD1, DNAJC5, ACIN1, SUPT5H, FIP1L1, MRPL9, FKBP3, ELP5, SMURF1, DNAJC2, SCAF1, NR1H2, ELAVL1, CDC45, CENPH, WWC2, GLA, TACC2, PHF6, ZMIZ1, R3HDM4, DCAF8, DVL1

Column: NIHMS1874593-supplement-Sup__Table_2.xlsm-RNPS1-suppressed_splice_sites-Unnamed_5
Genes (80): MKRN1, LETMD1, TTC9C, RIMKLB, GNL3, MRPL35, CENPN, FXR2, TCERG1, TXNDC5, HNRNPH1, EGLN1, COX20, FIP1L1, PSMC3IP, PKN2, TTL, PARD3, ENAH, MPRIP, ASPH, EIF4G2, SHARPIN, MORF4L2, AKT2, FBLN1, EGLN2, NADK2, GGCT, WDR6, EMG1, ENOSF1, SELENBP1, USP3, PUM1, STAG2, CHPF2, SF1, MELK, MRPL3, ATG12, TYMS, BTBD3, FANCG, PPP1R7, FYN, OCIAD1, CCDC90B, RHOA, PIEZO1, CHD4, TGFBR1, DCAF6, TRAF4, TES, SPTAN1, CELF1, OSBP2, GART, PRPF19, NUP98, METTL26, NOTCH2, ATG5, PC, NCBP2, DAXX, ECT2, MDM2, HNRNPR, UCHL5, RWDD2B, PIM3, PRRC2B, ZWINT, COPB2, AURKB, SNRPD1, ARPC3, CD47

Column: NIHMS1874593-supplement-Sup__Table_5.xlsm-Table_S5-Unnamed_4
Genes (8): MEPCE, OGDH, MADD, TBC1D4, NEK4, ALKBH2, BUD13, ZXDC
